Paper: PMC5319050
Source: Rummagene, which extracts columns of genes from supplementary tables. Genes are given as human symbols even where the study used another organism, and not in the table's order.

Column: 13059_2017_1153_MOESM3_ESM.xlsx-African-Unnamed_5
Genes (44): SIGLECL1, PTPRU, RAET1G, FUT8, WNT4, MEF2A, SGK1, BMP2, ANKRD26, SEH1L, BEND4, INPP5D, CD1A, SIL1, ZNF831, CYSTM1, USP34, ANTXR2, PTPN2, CHURC1, LILRA4, BHMT2, UNC13B, TRB, PRORP, GPHN, RAN, PRAME, UBE2D2, MARCHF8, ATRN, TMEM132D, FNTB, KCNMA1, PLPPR1, EAPP, TMEM170B, RHOBTB2, MAGI1, NCOR2, CD163L1, TNFRSF10D, PCCA, SYNE2

Column: 13059_2017_1153_MOESM3_ESM.xlsx-N_Dama-Unnamed_5
Genes (95): STOML3, SLIT3, CLCA2, COLEC11, WARS1, RPS26, LY6K, CLCA1, WDR86, PSCA, KIAA0408, MERTK, TRIM62, XRCC1, CHST8, SLC40A1, COL16A1, KCNIP1, TTLL7, LYPD2, ZEB1, PPFIA2, ANTXR1, SCLT1, IL36R, HOMER1, TSPAN5, THEM6, EBF3, DRC10, DDX54, ALLC, SLURP1, FABP3, PLCL2, OTUD7A, AMZ1, RSPO2, NTM, SCAMP1, SNAP91, TTLL1, SPON1, HMCN1, STOM, FREM2, UCK2, POU5F1, BRAT1, CALCR, GML, PINLYP, RHEB, GALNTL6, VWA3B, CRYGN, EBPL, ARL11, CORO2B, RCBTB1, KCNH5, FHIP1A, CDH20, GATB, GNA12, NUB1, RASAL1, WDR25, HCRTR1, OPRD1, PEF1, OPCML, CFAP73, IQGAP2, RTKN2, EPB42, ST3GAL5, CDK6, TARM1, LRIT3, GFRA1, DAGLA, PRKG1, ARC, COL9A1, MGAT4A, SLC25A47, DCDC2C, KIF2B, PLEKHH2, APC, TEAD1, SMARCD3, TANC2, ADH4

Column: 13059_2017_1153_MOESM3_ESM.xlsx-Ankole-Unnamed_5
Genes (49): BAALC, SCN8A, SLIT3, PPP1R14C, IRAK3, IYD, CCDC170, XDH, HMGA2, PDGFRA, FANCL, TSC22D1, FERMT1, GSX2, SCML4, ATP8A1, NPM1, SENP6, DDX6, EVC, CLDN10, KHDRBS2, ATG101, ACVRL1, SORCS1, ZCWPW2, RGS22, CRPPA, GRIP1, SYNE1, STK32B, KCNQ4, FYN, RIC3, FGF18, MAT2B, AKAP7, LNX1, CHIC2, KCNIP1, MAP3K5, CMC1, CLYBL, CENPF, ZPBP, CCDC60, C10orf67, ZNF772, PPP2R2C

Column: 13059_2017_1153_MOESM3_ESM.xlsx-Indicus-Unnamed_5
Genes (78): CADM1, PACSIN2, RREB1, LRRK1, SIGLECL1, PLPPR1, NECTIN3, EYA3, RAN, AFAP1L1, STXBP5, MARCHF8, HNRNPA1L2, TNRC6B, ATRN, AFTPH, BRD1, SGK1, EP300, FNTB, UNC13B, TMEM132D, USP34, PHACTR4, FNDC3B, ANTXR2, EHBP1, AMY2B, RTN4, PPP3CA, ANKRD26, DPYSL3, CFTR, YTHDF2, GLIS1, KPNB1, NCOR2, SLC25A17, ZNF831, RANBP17, WT1, ATP2A2, PCDHB15, SEH1L, BMPR1B, ZNF76, EAPP, TTC7B, LRIG1, FTO, ALG12, AGMO, ST3GAL5, ACTR2, RHOH, MLPH, NUP93, TCF7L2, RPS6KA5, EPOP, KCNMA1, KRTAP27-1, MICAL3, NFAM1, TMEM170B, CLDN14, ABLIM3, IGF2BP2, MEF2A, PRAME, SLIT2, MACO1, GAS7, ST7, SRBD1, PRMT6, LIMA1, SIM2

Column: 13059_2017_1153_MOESM2_ESM.xlsx-African-Unnamed_6
Genes (69): C18orf63, ADSS2, AFAP1L1, PLG, FBXW7, CAPRIN2, KRTAP27-1, USP40, PHACTR1, PLCB1, SNTB1, PARG, DAZL, HSD17B11, TXNDC9, LIX1, TBL1XR1, MSRB3, VEGFC, RAB37, PPID, SAMD13, FEM1B, MAGI1, BRD1, CENPF, MRPS33, ANO4, BTNL9, KRT33A, PRMT6, SLC25A48, GALM, PRG3, NELFCD, GLI3, IQGAP2, EIF5B, CFAP43, ABLIM3, NOS1AP, SNX16, ITPR2, CRISP1, FAM3B, PRKACB, FTO, NCOR2, TBXT, AFF3, L3MBTL3, MOV10L1, EMP1, LILRA4, CSNK1G3, KIAA1549, SYNPR, ZNF407, ENTREP1, EXT1, SPINK4, MDM4, CYB5A, GNA12, SAXO1, RAB17, CCDC190, LOX, C5orf63

Column: 13059_2017_1153_MOESM2_ESM.xlsx-N_Dama-Unnamed_6
Genes (59): MSR1, ARFGAP3, KRT80, PRKCE, DTNA, PTPN4, SKAP1, PLEKHH2, SLC24A2, SLC40A1, SNRNP48, POLD3, RSPO2, PCDH7, RCAN3, GNA12, THADA, GML, CLCA2, GAL, COMMD1, ECEL1, TTLL11, HTR7, ERCC6L2, ACVR2A, UGT1A6, PRKG1, ADGRA3, FAM184B, DENND6A, RAF1, NTM, TMEM132C, MGAT4A, SCG5, FOXP1, FHIP1A, MSC, TMEM156, CARNMT1, YTHDC1, SRSF4, SNAP91, DYM, OTUD7A, KCNH5, TEAD1, ACTR2, DYNC1I1, RASGRP1, MAP2K5, CHRDL2, TBC1D22A, GALNTL6, ACOT6, GALNT8, DCDC2C, COL14A1

Column: 13059_2017_1153_MOESM2_ESM.xlsx-Ankole-Unnamed_6
Genes (62): SYNE1, DDX6, CSMD3, RANBP17, KCNIP1, KIT, MRPL1, GRXCR1, CHIC2, CASR, GRAMD2A, SLC6A6, IFT57, PDGFRA, SORCS1, OTUD1, E2F7, GRIP1, IFNGR1, DOCK2, RAET1G, RASGEF1C, CCER1, LCP2, BAALC, NFXL1, RAPGEF4, FGF18, DOK6, CNTN1, PRKN, CXCL13, IRAK3, NTN4, GSX2, LSM3, DLG5, TOX2, RASAL2, NFATC2, PANK3, MITF, ESR1, SPTLC2, CABS1, GLRX3, MAP4K4, OR10A4, FOXO3, SLIT3, SMIM23, DCAF6, CCDC170, CNGA1, BTRC, IYD, MAP3K5, MB, CRPPA, RUNX3, PPP1R14C, GABRP

Column: 13059_2017_1153_MOESM2_ESM.xlsx-Indicus-Unnamed_6
Genes (69): FTO, FBXW7, ASB4, FEM1B, CTBP1, CFAP43, DDHD1, AFAP1L1, TTC7B, SPOCK1, ATP8A2, HSD17B11, CNTLN, REEP1, ANO4, NOS1AP, TEK, PRMT6, DAZL, RAB17, SLC4A8, BCAS3, OR5M3, MLPH, SPINK4, GLI3, SLC25A48, BTNL9, EXT1, RNF122, RPS6KA5, TES, SURF6, ADAM12, PRKACB, PRG3, DNAH11, LOX, KCNK6, ARSB, SYNPR, MAGI1, TRH, MDM4, BRD1, KRTAP27-1, KRT33A, NLK, C5orf63, FCRL2, UNC13B, KTN1, SCN8A, RAB7A, CCDC146, VWA2, NELFCD, SAXO1, IQGAP2, SNX16, EMP1, OTUD3, ABLIM3, PARG, CSNK1G3, CSNK1A1, NMS, DMBT1, RAB37
